Paper: PMC5833360
Gene lists read by software from the paper's tables and supplementary files (Rummagene). Names were converted to human gene symbols, whatever the organism studied; row order is not kept.

Column: 41419_2018_293_MOESM18_ESM.xlsx-Sheet1-Table_S5_Edge-betweenness_of_each_interaction_in_the_hub_network; 41419_2018_293_MOESM17_ESM.xlsx-Sheet1-Table_S4_Topological_features_of_89_hubs_in_miRNA-mediated_regulatory_network
Caption: through it and controls the rate of information flow. As shown in Supplementary Table **S5**  Table S5
Genes (89): LPL CDC25A DNMT1 CCNE2 CCNE1 MTOR CDC42 NR3C1 STAT3 TAC1 CDKN2A ICAM1 YY1 MYC PIK3R1 E2F3 NOTCH1 ID2 ACTB CREB1 RAC1 FOS MMP2 PPARG ATM KAT2B IFNG BCL2L11 TGFBR2 CCND3 CDK6 NFKB1 PTEN MAPK9 NRAS LEF1 PDGFRA YES1 FOXO1 UBE2I ESR1 TP73 MMP9 SMAD2 CDKN1A BCL2 SMAD4 SIRT1 E2F1 COL1A2 CAV1 KIT MET CDK2 MAPK1 TRAF6 ERBB4 ITCH FOSL1 ARNT CDK4 AKT1 CCND1 JAK1 IGF1R SP1 VEGFA ABL1 HIF1A NCOA3 CD44 HDAC4 MYCN SPI1 RB1 CDH2 DNMT3A SMAD3 APP IL10 DNMT3B COL1A1 KLF4 CEBPB HNF4A MDM2 CXCL12 HDAC1 MYB

Column: 41419_2018_293_MOESM21_ESM.docx-0-Protein
Caption: our previous studies5,6,31. Detailed information of the specific antibodies is provided in Supplementary Table **S8**  Table S8
Genes (5): MDM2 CCND1 RNASEL TP73 CDKN1A

Column: 41419_2018_293_MOESM16_ESM.xlsx-Sheet1-Table_S3_Interaction_data_of_miRNA-mediated_regulatory_network_of_PCa
Caption: miRNAs and RNASEL-upstream miRNAs. This network contained 243 nodes and 1167 edges (Supplementary Table **S3**)  Table S3
Genes (198): NASP DUSP2 MYC KLF13 BCL2L11 BMP7 FBXW7 TCF3 FOSL1 STAT3 TNFAIP3 TP73 SELE JAK1 MCL1 COL3A1 NFE2L2 CCNE2 RAN MICA RB1 BCL2 CTSK CD274 P2RX7 DERA APP PTEN CAV1 MAPK1 NRAS DAPK1 MTOR RBL2 SP1 KAT2B MAPT MET RECK COL21A1 SOCS2 COL4A1 PRMT5 ITCH CCND2 CHRM1 DNMT3A SPARC SMAD4 DKK1 CTNNBIP1 SMAD3 BACE1 MPL NPAT LAMC1 NFKB1 DNMT3B CDKN2A ESR1 CDKN1A ACSL4 IFNG CREB1 ITGA11 TGFBR2 COL4A2 HDAC8 SUFU NOTCH2 IFNB1 COL15A1 IL11 CDK2 PPM1D PPARG ITGA9 COL1A1 AXIN2 YES1 LPL RAD52 PKD2 CDH2 SMAD2 PLA2G4B BAMBI UBE2I ICAM1 CCN2 SYT1 S100B CCNE1 CSNK2A1 WNT1 CEBPB GPD1 SLC45A3 KIT PTPN7 CDC25A E2F1 MEF2D WNT4 HSF2 HNF4A CDC42 WEE1 PIK3R1 MMP7 GEMIN4 ABL1 CD276 MAPK9 NOTCH1 EPHB4 FBN1 NR2F2 EOMES RBL1 YY1 AKT1 GLUL TDG IRAK1 TXNIP RUNX1 MYCN TLN2 ACTB HBEGF ADAM12 CCND1 COL7A1 NR3C1 E2F3 FGG FOXP1 TRAF6 DNMT1 ERBB4 TIMP3 NR4A2 FXN KLF4 ARNT AQP4 SIRPA FBXO31 BMPR2 PTPN13 TAC1 VEGFA NOTCH4 PEA15 MAP2K1 HDAC1 SPI1 DLL1 RAC1 MRE11 CDKN2C CXCL12 CD44 CCND3 SFRP2 ID2 FOS CDK4 COL5A3 VAMP2 MDM2 MTA2 IL10 SOX2 TFRC COL6A2 XPA LDHA FGA COL1A2 TSG101 ATM BMI1 CD46 NCOA3 MMP9 HDAC4 IGF1R GMNN FAS E2F6 LEF1 MYB CDK6 FOXO1 IGFBP1 HIF1A

Column: 41419_2018_293_MOESM16_ESM.xlsx-Sheet1-Unnamed_1
Caption: miRNAs and RNASEL-upstream miRNAs. This network contained 243 nodes and 1167 edges (Supplementary Table **S3**)  Table S3
Genes (196): RUNX1 CDK6 ESR1 CDK2 TNFAIP3 NR3C1 CXCL12 APP GMNN TFAP2C SFPQ IFNG CCNE2 ATM BMPR2 SPI1 CRIM1 TRAF6 CDH2 SMO MMP15 E2F3 CHRM1 ACTB CCN2 OTUB1 PTEN MAP3K12 SIRPA CREB1 CDKN2A SPARC BCL2L11 RAD52 EPHA5 E2F1 BNIP2 IGF1R CDKN1A ITGB8 SFRP2 SP1 DKK1 COL7A1 RB1 SNAI2 PDGFRA TBX21 FGA COL5A3 EFNB2 ZAP70 HDAC1 RBL1 MET STX1A HIF1A KLF13 LPL AKT1 ACSL1 RBL2 HBEGF DICER1 SOX2 COL3A1 HDAC4 DAPK1 TCL1A ERBB4 IL10 LAMC1 DNMT3B IFNB1 ID2 ITGA9 MAPK1 HNF4A CSNK2A1 CD44 CAV1 PIK3R1 MCM5 CCN5 SUFU MMP9 COL21A1 UNG FOSL1 COL1A2 MYCN MAPK9 SMAD3 NUSAP1 NR2F2 BMI1 RAD23B SIRT1 LRP1 MMP2 ITGA11 COL4A2 MRE11 S100B CYP2C8 P2RX7 SYT1 COL6A2 PRMT5 NCOA3 WNT1 TSG101 RAC1 ARNT VAMP2 FBXW7 PTPN7 CBX7 NID1 BAMBI VEGFA CCND3 PPARG DLL1 FBN1 ITCH NANOG APC CDKN2C NASP FGB SELE SMAD2 TNFSF11 CDK4 COL15A1 MYB YES1 KIT GAPDH ARID4B NOTCH1 COL1A1 CD46 MYC IGFBP1 MAP2K1 MTA2 TFRC STAT3 TAC1 CCND2 CCNE1 BCL2 TGFBR2 TLN2 KAT2B UBE2I ABL1 SMAD4 YY1 SOCS2 LEF1 ADAM9 CCND1 MMP7 NR4A2 EGLN3 CDC42 TCF3 FAS EPHB4 HBP1 CDC25A JAG1 DNMT3A CEBPB CTSK TP73 KREMEN2 FOXO1 PPM1D MTOR NOTCH2 NFKB1 FOS NRAS IL11 ICAM1 TIMP3 GRN HES1 DNMT1 JAK1 TUSC2 ACVR2B

Column: 41419_2018_293_MOESM15_ESM.xlsx-Sheet1-Unnamed_1
Caption: target genes as well as between miRNAs and RNASEL, as shown in Supplementary Table **S2**  Table S2
Genes (315): LAMC1 MAGEA3 MCM5 MAP3K9 HDAC4 PTPN7 N4BP1 NID1 RAX SFRP2 PTPN13 KLF4 MAGEA12 GPD1 CHRM1 PTEN FGB TP73 TNFSF12 AXIN2 CDC42 GAPDH RAD23B IFNG PTPN12 NR4A2 GRM7 MAGEA6 KREMEN2 ZAP70 SUFU PTPRO MMP9 DAPK1 MDM2 ADAMTS9 DUSP2 YY1 SP1 TCEAL1 HDAC1 UBE2I LEF1 RABEP1 WNT1 RND3 CXCL12 SNAI2 TET1 NCOA3 HES1 HBP1 ITCH CTNNBIP1 CDK4 ADAM9 CDKN2A MAP1A MBNL2 GPR137B SMAD4 JAG1 MMP16 STX1A ICAM1 CDH2 AQP1 SIRPA MPL OTUB1 TUSC2 SMAD3 COL1A1 NFKB1 ZNFX1 HBEGF ARHGAP12 ID2 FOXP1 TOB2 SOX5 COL5A3 MTOR ERBB4 TCF3 E2F6 DNMT3A CD46 MYB BNIP2 HSPB2 TCL1A CCN2 EFNB2 MAGEA2 CDKN1A IGFBP1 HDAC8 CD276 CRIM1 ARID4B CYP2C8 BMPR2 DICER1 MET PFKP ACTB SRSF10 BMP7 SIRT1 CCND3 ACSL1 RAC1 PURA RBMXL1 TFRC NR2F2 IMPDH1 HSPB6 TRAF6 MYC RNASEL NKIRAS2 RBL1 RBL2 ABL1 ITIH5 SLAIN1 CDK2 FOXN3 DAZAP2 TGFBR2 MAP2K1 RAD52 EGLN3 DNMT3B MAP3K2 ESR1 BMI1 MEF2D ADAM12 CCL1 FBN1 KLB COL15A1 CBX7 KIT TBX21 ACVR2B SOCS2 NASP MICA IL10 IMPA1 ACSL4 HSF2 ZBTB18 XPA FOSL1 AXL TEX261 CYP19A1 MAP3K12 PPARG STAT3 RUNX1 BAMBI IMPDH2 FOXO1 HNF4A EPHB4 CREB1 IL11 AKAP12 COL1A2 MYLIP GMNN BCL2L11 APP RBFOX2 ITGA11 HIF1A NPR1 AKT1 FBXO31 TRPS1 APC DNAJB11 MMP7 MMP24 PEA15 CCN5 EPHA5 ANG RAN ATM NOTCH4 GEMIN4 CDKN2C SMO PPP1R13B WNT4 NANOG MRE11 COL4A1 MMP2 LEFTY2 SPARC TIMP3 CAV1 LEFTY1 RECK ARNT SOX2 HIPK3 CCNE2 CDK6 CCND2 DAB2IP NR3C1 E2F3 CCNE1 NAV3 YES1 WEE1 COL3A1 FOS P2RX7 UBE2Q1 COL4A2 E2F1 LRP1 LATS2 TXNIP PKD2 BCL7A NOTCH1 COL7A1 FGG ITGA9 COL21A1 MAPK9 NFIA NOTCH2 NABP1 CPEB3 NPAT CPEB4 IGF1R LDHA MAPK1 MAPT S100B FBXW7 CDC25A CD274 NOVA1 TLN2 GLUL VEGFA DNMT1 CCND1 ULBP2 FXN LPL KAT2B DKK1 TNFAIP3 EOMES SPI1 NFE2L2 PXDN CEBPB MYCN TP53INP1 PLA2G4B PDGFRA BACE1 KLF13 TAC1 VAMP2 MTA2 PLAG1 CSNK2A1 ITGB8 SFPQ TDG TNFSF11 PIK3R1 DNAJC27 NRAS BMP1 IFNB1 BCL2 SLC45A3 UNG RHOC TFAP2C CCL22 PPM1D DLL1 MCL1 AQP4 FGA PPP1R10 RB1 SYT1 TSG101 FAS CD44 SELE JAK1 GRN PHF10 IRAK1
